Paper: PMC6940679
Source: Rummagene, which extracts columns of genes from supplementary tables. Genes are given as human symbols even where the study used another organism, and not in the table's order.

Column: main.nxml--Unnamed_0
Genes (5): EGFR, NF1, PTEN, TERT, TP53
